Paper: PMC12813135
Gene lists read by software from the paper's tables and supplementary files (Rummagene). Names were converted to human gene symbols, whatever the organism studied; row order is not kept.

Column: mmc2.docx-2-Genes
Genes (14): ABCB1, ABCG1, ABCC4, MYC, ABCC6, ABCG2, ABCC5, ABCC3, ABCC10, NTRK2, ABCC2, ABCE1, ABCF1, ABCC1
